Gene lists read by software from the paper's tables and supplementary files (Rummagene). Names were converted to human gene symbols, whatever the organism studied; row order is not kept.

Genes (22): WT1 WNT2 ITGA3 NPHS1 NPHS2 HRAS PTPRO VEGFA CD151 MME SYNPO WNT1 ITGB4 KRAS MYC ITGA6 ITGAV CD2AP ACTN4 PODXL ITGB3 ITGB1
Column: mmc1.docx-0-Official_symbol
Caption: Multimedia component 1

Genes (21): ITGA3 CD2AP KRAS ITGA6 SYNPO NPHS1 CD151 WT1 HRAS MYC ITGB1 ITGB3 ITGB4 PTPRO VEGFA WNT1 NPHS2 PODXL ACTN4 MME ITGAV
Column: mmc1.docx-1-Gene
Caption: Multimedia component 1

Genes (7): NPHS1 ACTN4 ITGB4 CD2AP PTPRO ITGA3 NPHS2
Column: mmc1.docx-2-Unnamed_0
Caption: Multimedia component 1

Paper: PMC10559976
